Gene lists read by software from the paper's tables and supplementary files (Rummagene). Names were converted to human gene symbols, whatever the organism studied; row order is not kept.

Genes (13): GAPDH, EEF1A1, COL3A1, JUNB, EGR1, COL1A1, ATF1, JUND, CCNB2, ATF4, FOSB, EGR2, H4C14
Column: v1.xml-Table_1-mRNA_primers_sequences

Paper: PMC7309368
